Source: Rummagene, which extracts columns of genes from supplementary tables. Genes are given as human symbols even where the study used another organism, and not in the table's order.

Genes (11): CDC40, DCAF7, EED, FBXW7, RBBP4, WDHD1, WDR1, WDR4, WDR5, WDR6, WDR77
Column: v1.xml-Table_1-WDR_protein

Genes (21): BOP1, CFAP251, DDB1, DYNC2I2, FBXW2, FBXW7, GRWD1, NLE1, RACK1, RBBP4, RBBP7, TBL1XR1, WDR12, WDR4, WDR43, WDR48, WDR62, WDR74, WDR76, WDR77, WRAP53
Column: v1.xml-Table_2-WDR_protein

Genes (14): BOP1, DCAF13, DDB1, DTL, FBXW7, RACK1, RBBP4, RBBP7, TBL1XR1, WDR26, WDR4, WDR43, WDR5, WDR54
Column: v1.xml-Table_3-WDR_protein

Genes (8): DCAF13, DCAF15, DDB1, FBXW7, RBBP4, WDR4, WDR5, WDR82
Column: v1.xml-Table_4-WDR_protein

Genes (6): FBXW10, FBXW7, RACK1, WDR4, WDR5, WDR77
Column: v1.xml-Table_6-WDR_protein

Genes (6): FBXW7, WDR1, WDR3, WDR4, WDR5, WDR74
Column: v1.xml-Table_8-WDR_protein

Paper: PMC13587420
